Gene lists read by software from the paper's tables and supplementary files (Rummagene). Names were converted to human gene symbols, whatever the organism studied; row order is not kept.

Genes (30): AKAP12 BMP5 BMPR1B BMPR2 CCN1 CCN2 CREB5 CRK EIF3C FZD10 KRAS LEF1 PDE5A PIK3CA PPP1CB PPP3CB PRKAR1B PTH1R RPL37 RPS23 RPSA SDC1 SMAD5 SPRY4 STAT1 STAT5A TDP2 TGFB3 TGFBR1 YWHAZ
Column: NIHMS766301-supplement-9.xlsx-Coherent_IPA_DE_BAR_ChIP-Supplementary_Table_9_RNA-seq_ChIP-seq_and_BAR_data_for_genes_differentially_expressed_in_canonical_IPA_and_manually_curated_pathways; NIHMS766301-supplement-9.xlsx-Coherent_IPA_DE_BAR_ChIP-Unnamed_30
Caption: strong hindlimb activation, was the elongation initiation factor 2 (EIF2) signaling pathway (Fig. 5a; **Supplementary Table 9**)

Genes (181): ACVR1 AGTR2 AKAP12 AKAP8 APEX1 ATF2 BMP2 BMP3 BMP4 BMP5 BMPR1A BMPR1B BMPR2 CALM3 CCN1 CCN2 CDH2 CDH3 CREB5 CRK CSNK1A1 CSNK1E CSNK2A1 DCHS2 DKK2 DKK3 EIF1AX EIF3B EIF3C EIF3E EIF3G EIF3K EIF4G1 EIF4G2 FAU FGF14 FGF19 FGF2 FGF7 FGFRL1 FOXO1 FRS2 FZD10 GAB1 GABBR1 GJA1 GNAI1 GNAI2 GNAS GREM1 GRM7 GSK3B HDAC1 HGF HTR7 IGF1 IGFBP2 IGFBP3 ILK IRS2 JAK1 JAK2 KRAS KREMEN2 LEF1 LGR4 LGR5 LRP1 LRP5 MAP3K5 MAPK8 MEF2C MYH7 NPY1R OSMR PDE1A PDE1B PDE3A PDE4B PDE5A PIK3CA PPP1CB PPP2CA PPP2R2A PPP2R5A PPP2R5D PPP2R5E PPP3CA PPP3CB PPP3R1 PRICKLE1 PRKAG1 PRKAR1B PRKCI PRKD3 PTH1R RAC1 RAPGEF1 RGS12 RGS2 RICTOR RPL11 RPL13 RPL17 RPL18 RPL18A RPL19 RPL22 RPL23 RPL23A RPL26L1 RPL27A RPL28 RPL29 RPL3 RPL30 RPL31 RPL32 RPL35 RPL35A RPL36 RPL37 RPL38 RPL4 RPL6 RPL7A RPL8 RPLP0 RPLP1 RPS10 RPS12 RPS14 RPS15 RPS16 RPS18 RPS19 RPS23 RPS25 RPS6 RPS7 RPS8 RPS9 RPSA RRAS2 RSPO3 RUVBL2 S1PR3 SDC1 SDC2 SDC4 SFRP2 SMAD4 SMAD5 SMAD9 SOCS6 SOS1 SOS2 SOSTDC1 SOX6 SPRY2 SPRY4 STAT1 STAT5A TCF3 TCF4 TDP2 TGFB1 TGFB2 TGFB3 TGFBR1 TGFBR3 TIMP3 TLE4 TP53 WIF1 WNT11 WNT16 WNT2B YWHAG YWHAQ YWHAZ
Column: NIHMS766301-supplement-9.xlsx-Complete_list-Supplementary_Table_9_RNA-seq_ChIP-seq_and_BAR_data_for_genes_differentially_expressed_in_canonical_IPA_and_manually_curated_pathways; NIHMS766301-supplement-9.xlsx-Complete_list-Unnamed_14; NIHMS766301-supplement-9.xlsx-Complete_list-Unnamed_32
Caption: strong hindlimb activation, was the elongation initiation factor 2 (EIF2) signaling pathway (Fig. 5a; **Supplementary Table 9**)

Genes (59): EIF1AX EIF3B EIF3C EIF3E EIF3G EIF3K EIF4G1 EIF4G2 FAU GSK3B KRAS PIK3CA PPP1CB RICTOR RPL11 RPL13 RPL17 RPL18 RPL18A RPL19 RPL22 RPL23 RPL23A RPL26L1 RPL27A RPL28 RPL29 RPL3 RPL30 RPL31 RPL32 RPL35 RPL35A RPL36 RPL37 RPL38 RPL4 RPL6 RPL7A RPL8 RPLP0 RPLP1 RPS10 RPS12 RPS14 RPS15 RPS16 RPS18 RPS19 RPS23 RPS25 RPS6 RPS7 RPS8 RPS9 RPSA RRAS2 SOS1 SOS2
Column: NIHMS766301-supplement-9.xlsx-EIF2_signaling__DE-Supplementary_Table_9_RNA-seq_ChIP-seq_and_BAR_data_for_genes_differentially_expressed_in_the_IPA_canonical_EIF2_signaling_pathway; NIHMS766301-supplement-9.xlsx-EIF2_signaling__DE-Unnamed_13; NIHMS766301-supplement-9.xlsx-EIF2_signaling__DE-Unnamed_31
Caption: strong hindlimb activation, was the elongation initiation factor 2 (EIF2) signaling pathway (Fig. 5a; **Supplementary Table 9**)

Genes (19): ATF2 CREB5 CRK FGF14 FGF19 FGF2 FGF7 FGFRL1 FRS2 GAB1 HGF MAP3K5 MAPK8 PIK3CA RAC1 SOS1 SOS2 SPRY2 SPRY4
Column: NIHMS766301-supplement-9.xlsx-FGF_signaling__DE-Unnamed_13; NIHMS766301-supplement-9.xlsx-FGF_signaling__DE-Unnamed_31
Caption: strong hindlimb activation, was the elongation initiation factor 2 (EIF2) signaling pathway (Fig. 5a; **Supplementary Table 9**)

Genes (40): ACVR1 BMPR2 CDH2 CDH3 CSNK1A1 CSNK1E CSNK2A1 DKK2 DKK3 FZD10 GJA1 GSK3B HDAC1 ILK KREMEN2 LEF1 LRP1 LRP5 PPP2CA PPP2R2A PPP2R5A PPP2R5D PPP2R5E RUVBL2 SFRP2 SOSTDC1 SOX6 TCF3 TCF4 TGFB1 TGFB2 TGFB3 TGFBR1 TGFBR3 TLE4 TP53 WIF1 WNT11 WNT16 WNT2B
Column: NIHMS766301-supplement-9.xlsx-Wntcatenin_signaling__DE-Unnamed_13; NIHMS766301-supplement-9.xlsx-Wntcatenin_signaling__DE-Unnamed_31
Caption: strong hindlimb activation, was the elongation initiation factor 2 (EIF2) signaling pathway (Fig. 5a; **Supplementary Table 9**)

Genes (15): ATF2 DCHS2 FZD10 LGR4 LGR5 MAPK8 PRICKLE1 RAC1 RSPO3 SDC1 SDC2 SDC4 WNT11 WNT16 WNT2B
Column: NIHMS766301-supplement-9.xlsx-WntPCP_signaling__DE-Unnamed_13; NIHMS766301-supplement-9.xlsx-WntPCP_signaling__DE-Unnamed_31
Caption: strong hindlimb activation, was the elongation initiation factor 2 (EIF2) signaling pathway (Fig. 5a; **Supplementary Table 9**)

Genes (9): JAK1 JAK2 KRAS OSMR RRAS2 SOS1 STAT1 STAT5A TIMP3
Column: NIHMS766301-supplement-9.xlsx-Oncostatin_M_pathway_DE-Supplementary_Table_9_RNA-seq_ChIP-seq_and_BAR_data_for_genes_differentially_expressed_in_the_IPA_Oncostatin_M_signaling_pathway; NIHMS766301-supplement-9.xlsx-Oncostatin_M_pathway_DE-Unnamed_13; NIHMS766301-supplement-9.xlsx-Oncostatin_M_pathway_DE-Unnamed_31
Caption: strong hindlimb activation, was the elongation initiation factor 2 (EIF2) signaling pathway (Fig. 5a; **Supplementary Table 9**)

Genes (24): BMP2 BMP3 BMP4 BMP5 BMPR1A BMPR1B BMPR2 FZD10 GAB1 GSK3B JAK1 JAK2 KRAS PIK3CA RRAS2 SMAD4 SMAD5 SMAD9 SOS1 SOS2 TP53 WNT11 WNT16 WNT2B
Column: NIHMS766301-supplement-9.xlsx-Role_of_NANOG_in_ESC_DE-Unnamed_13; NIHMS766301-supplement-9.xlsx-Role_of_NANOG_in_ESC_DE-Unnamed_31
Caption: strong hindlimb activation, was the elongation initiation factor 2 (EIF2) signaling pathway (Fig. 5a; **Supplementary Table 9**)

Genes (16): FOXO1 JAK1 JAK2 KRAS PIK3CA PPP3CA PPP3CB PPP3R1 PRKCI PRKD3 RAC1 RAPGEF1 RRAS2 SOS1 STAT1 STAT5A
Column: NIHMS766301-supplement-9.xlsx-IL-3_Signaling_DE-Supplementary_Table_9_RNA-seq_ChIP-seq_and_BAR_data_for_genes_differentially_expressed_in_the_IPA_IL-3_canonical_signaling_pathway; NIHMS766301-supplement-9.xlsx-IL-3_Signaling_DE-Unnamed_13; NIHMS766301-supplement-9.xlsx-IL-3_Signaling_DE-Unnamed_31
Caption: strong hindlimb activation, was the elongation initiation factor 2 (EIF2) signaling pathway (Fig. 5a; **Supplementary Table 9**)

Genes (28): AGTR2 AKAP12 AKAP8 APEX1 ATF2 CALM3 CREB5 GABBR1 GNAI1 GNAI2 GNAS GRM7 HTR7 NPY1R PDE1A PDE1B PDE3A PDE4B PDE5A PPP3CA PPP3CB PPP3R1 PRKAR1B PTH1R RGS12 RGS2 S1PR3 TDP2
Column: NIHMS766301-supplement-9.xlsx-cAMP_mediated_signaling_DE-Supplementary_Table_9_RNA-seq_ChIP-seq_and_BAR_data_for_genes_differentially_expressed_in_the_IPA_cAMP_canonical_signaling_pathway; NIHMS766301-supplement-9.xlsx-cAMP_mediated_signaling_DE-Unnamed_14; NIHMS766301-supplement-9.xlsx-cAMP_mediated_signaling_DE-Unnamed_32
Caption: strong hindlimb activation, was the elongation initiation factor 2 (EIF2) signaling pathway (Fig. 5a; **Supplementary Table 9**)

Genes (23): CCN1 CCN2 CSNK2A1 FOXO1 IGF1 IGFBP2 IGFBP3 IRS2 JAK1 JAK2 KRAS MAPK8 PIK3CA PRKAG1 PRKAR1B PRKCI RRAS2 SOCS6 SOS1 SOS2 YWHAG YWHAQ YWHAZ
Column: NIHMS766301-supplement-9.xlsx-IGF-1_signaling_DE-Supplementary_Table_9_RNA-seq_ChIP-seq_and_BAR_data_for_genes_differentially_expressed_in_the_IPA_IGF-1_canonical_signaling_pathway; NIHMS766301-supplement-9.xlsx-IGF-1_signaling_DE-Unnamed_13; NIHMS766301-supplement-9.xlsx-IGF-1_signaling_DE-Unnamed_31
Caption: strong hindlimb activation, was the elongation initiation factor 2 (EIF2) signaling pathway (Fig. 5a; **Supplementary Table 9**)

Genes (10): ATF2 BMP2 BMP4 BMP5 BMPR1A BMPR1B BMPR2 MEF2C MYH7 SMAD4
Column: NIHMS766301-supplement-9.xlsx-Cardiomycte_dif_via_BMP_DE-Unnamed_13; NIHMS766301-supplement-9.xlsx-Cardiomycte_dif_via_BMP_DE-Unnamed_31
Caption: strong hindlimb activation, was the elongation initiation factor 2 (EIF2) signaling pathway (Fig. 5a; **Supplementary Table 9**)

Genes (12): ATF2 BMP2 BMP3 BMP4 BMP5 BMPR1A BMPR1B BMPR2 GREM1 SMAD4 SMAD5 SMAD9
Column: NIHMS766301-supplement-9.xlsx-Manual_BMP_signaling-Unnamed_13; NIHMS766301-supplement-9.xlsx-Manual_BMP_signaling-Unnamed_31
Caption: strong hindlimb activation, was the elongation initiation factor 2 (EIF2) signaling pathway (Fig. 5a; **Supplementary Table 9**)

Paper: PMC4848140
